Paper: PMC11670292
Source: Rummagene, which extracts columns of genes from supplementary tables. Genes are given as human symbols even where the study used another organism, and not in the table's order.

Column: JIMD-48-0-s001.docx-0-Genetics
Genes (5): ETFDH HADHA ACADVL CPT2 ETFA
